Source: Rummagene, which extracts columns of genes from supplementary tables. Genes are given as human symbols even where the study used another organism, and not in the table's order.

Genes (1685): ABCC3, ABCF1, ABHD11, ABHD12, ABI2, ACAP2, ACLY, ACOT13, ACOX1, ACSF2, ACSL3, ACSL5, ACTL6A, ACTR2, ACYP1, ADAM10, ADAM17, ADAR, ADIPOR1, ADIRF, ADISSP, ADM, ADPRS, ADSS2, AFG3L2, AGR2, AGRN, AGTRAP, AHR, AIG1, AK2, AKAP9, AKR1A1, AKR1B1, AKR1B10, AKR1C1, AKR1C2, AKR1C3, AKR7A2, ALDH1L1, ALDOA, ALG3, ALG6, ALG8, ALOX5, ALYREF, AMD1, AMFR, ANAPC16, ANAPC5, ANGPTL4, ANKRD10, ANKRD37, ANO10, ANP32B, ANXA1, ANXA11, ANXA2, ANXA4, AP1B1, AP1S1, AP2B1, AP3D1, APOC1, APOL1, APOL2, APOL6, APP, APRT, AQP3, AREG, ARF3, ARF6, ARG2, ARGLU1, ARHGAP45, ARHGDIA, ARHGDIB, ARID2, ARIH1, ARL14, ARL16, ARL2, ARL4A, ARL4D, ARL5B, ARL6IP1, ARL6IP6, ARLN, ARMCX3, ARPC2, ARPC5L, ASCC2, ASPSCR1, ATF3, ATF6B, ATF7IP2, ATOX1, ATP1A1, ATP1B1, ATP1B3, ATP5F1A, ATP5F1B, ATP5F1D, ATP5MC1, ATP5MC2, ATP5MC3, ATP5ME, ATP5MF, ATP5PB, ATP5PD, ATP6AP2, ATP6V0B, ATP6V0E1, ATP6V1D, ATP6V1G1, AUP1, AURKAIP1, AVPI1, B4GALT1, BAD, BAG1, BAG3, BAG6, BAIAP2, BANF1, BASP1, BAZ1B, BCAM, BCAP31, BCAS2, BCL10, BEX3, BEX4, BHLHE40, BID, BIRC2, BLOC1S2, BLVRB, BMP2, BNIP3, BNIP3L, BOLA1, BOLA3, BPGM, BPTF, BRAF, BRD2, BRD3, BRD7, BRD9, BRI3, BRIX1, BRWD1, BSDC1, BSG, BST2, BTBD16, BTF3, BTF3L4, BTG1, BTG2, BTN3A2, C19orf33, C19orf53, C1orf122, C1orf56, C22orf39, C2CD2, C5orf15, C5orf24, C9orf78, CA12, CALU, CAMK2N1, CAMTA1, CAND1, CANX, CAP1, CAPG, CAPN1, CAPNS2, CAPRIN1, CAPS, CAPZA1, CAPZB, CARD19, CARHSP1, CASP8, CAST, CBX1, CBX3, CBX5, CC2D1A, CCDC12, CCDC124, CCDC137, CCDC14, CCDC167, CCDC174, CCDC34, CCDC66, CCND1, CCND3, CCNL1, CCNL2, CCNT1, CCS, CCT3, CCT4, CCT5, CCT7, CCT8, CD151, CD24, CD2AP, CD44, CD47, CD55, CD59, CD63, CD74, CD81, CD82, CD9, CD99, CDC26, CDC37, CDC42EP4, CDC42EP5, CDC42SE1, CDC50A, CDC5L, CDCA7, CDIPT, CDK11B, CDK5RAP3, CDKN1A, CDKN1C, CDKN2A, CEBPB, CEBPD, CELF1, CEMIP2, CEP57, CERS6, CETN2, CFL1, CHCHD10, CHCHD2, CHD7, CHMP2A, CHMP2B, CHMP4B, CHORDC1, CHP1, CHPT1, CIRBP, CISD3, CITED2, CITED4, CKB, CKS1B, CLDN1, CLDN23, CLDN4, CLDN7, CLDND1, CLEC2B, CLMB, CLPTM1L, CLTB, CLTC, CLU, CMC1, CMPK1, CMSS1, CMTM3, CMTM6, CMTM7, CNDP2, CNPY2, CNPY3, COA3, COA4, COA6, COMMD6, COPS9, COPZ1, COQ4, COQ9, CORO1B, COX14, COX17, COX20, COX4I1, COX5B, COX6A1, COX6B1, COX6C, COX7A2L, COX7B, COX7C, COX8A, COXFA4, CPNE3, CRABP2, CRACR2B, CRB3, CREBZF, CRELD1, CRIM1, CRIP2, CS, CSAD, CSDE1, CSKMT, CSNK2B, CSRNP1, CSTA, CSTB, CSTF3, CTNNB1, CTSE, CTSH, CTSL, CTSZ, CTTN, CUTA, CXADR, CXCL17, CXCL8, CYB5R1, CYBC1, CYC1, CYP3A5, CYP4B1, CYSTM1, DAB2, DAP, DAZAP1, DAZAP2, DCAF7, DCTN2, DCTPP1, DCUN1D4, DDAH1, DDAH2, DDB1, DDI2, DDIT3, DDIT4, DDOST, DDT, DDX17, DDX18, DDX23, DDX27, DDX46, DEFB1, DEK, DENR, DFFA, DGUOK, DHRS13, DHRS2, DHX15, DHX36, DHX40, DKC1, DMKN, DNAJA2, DNAJA3, DNAJA4, DNAJB1, DNAJC10, DNAJC11, DNAJC15, DNAJC16, DNAJC19, DNAJC3, DNASE2, DNMT1, DNPH1, DPM2, DPM3, DPP3, DPP7, DRAP1, DSP, DUS1L, DUSP1, DUSP2, DUSP4, DUSP5, DUSP6, DYNC1I2, DYNC2I2, DYNLL1, DYNLL2, DYNLRB1, DYNLT1, DYRK2, EBAG9, EBPL, ECHDC2, ECHS1, ECI1, ECSIT, EDF1, EEF1A1, EEF1B2, EEF1D, EFNA1, EFNB1, EFTUD2, EGLN3, EGR1, EHF, EIF1, EIF2AK2, EIF2B5, EIF2S2, EIF3D, EIF3E, EIF3F, EIF3H, EIF3I, EIF3J, EIF3K, EIF4EBP1, EIF4G1, EIF4G2, EIF5A, EIF5B, EIF6, ELAVL1, ELF3, ELP5, EMP1, ENDOV, ENO1, EPB41, EPCAM, EPHA2, EPHB6, EPHX1, EPM2AIP1, ERBB2, ERBB3, ERG28, ERI3, ERO1A, ERP44, ERRFI1, ERV3-1, ESRP1, ETFA, ETFB, ETHE1, ETS2, EVPL, EXOC7, EXOSC5, EZR, FAABTP, FAAP20, FABP4, FABP5, FAM114A1, FAM120A, FAM162A, FAM174B, FAM221A, FAM234A, FAM3B, FAM3C, FAM50A, FANCL, FARP1, FASN, FASTKD4, FAU, FBLN1, FBP1, FBXO4, FBXO6, FBXW5, FCHO1, FDPS, FDX1, FGFR3, FKBP11, FKBP1A, FKBP4, FLAD1, FNBP1L, FNBP4, FOS, FOSB, FOSL1, FSAF1, FSCN1, FSTL1, FTH1, FTL, FUS, FXYD5, G3BP1, GAA, GADD45A, GADD45B, GADD45GIP1, GALNT1, GALNT3, GANAB, GAPDH, GATA2, GATA3, GATM, GBP1, GBP4, GCA, GCC2, GCHFR, GCLC, GCLM, GDF15, GET1, GFUS, GGCT, GGH, GLO1, GLOD4, GLRX, GLRX3, GLUL, GNAI3, GNAQ, GNB1, GOLGA2, GOLGB1, GOLPH3, GOLT1B, GOT2, GPANK1, GPATCH8, GPC1, GPD2, GPNMB, GPR15LG, GPRC5A, GPS1, GPX1, GPX2, GRB2, GRHL3, GRPEL1, GSDMD, GSN, GSTM3, GSTO2, GSTP1, GTF2A2, GTF3A, GTF3C6, GUK1, GXYLT1, H1-10, H1-2, H2AC6, H2BC5, H3-3A, H3-3B, HADHA, HADHB, HBEGF, HDGF, HDHD3, HDIP1, HEBP2, HERPUD1, HES1, HEXIM1, HGS, HIGD1A, HLA-A, HLA-B, HLA-C, HLA-DMA, HLA-DPA1, HLA-DPB1, HLA-DQB1, HLA-DRA, HLA-DRB1, HLA-DRB5, HLA-F, HM13, HMG20B, HMGA1, HMGB2, HMGB3, HMGCL, HMGCS1, HMGN1, HMGN3, HMGXB4, HMOX2, HNMT, HNRNPA2B1, HNRNPA3, HNRNPAB, HNRNPD, HNRNPH1, HNRNPK, HNRNPM, HNRNPR, HNRNPU, HOOK2, HOPX, HOXA9, HOXB2, HP1BP3, HPS4, HS3ST1, HSBP1, HSD17B11, HSD17B2, HSDL2, HSP90AA1, HSP90AB1, HSPA1A, HSPA1B, HSPA8, HSPA9, HSPB1, HSPD1, HSPH1, ID1, ID2, ID3, IDH1, IDH2, IDH3B, IDI1, IER2, IER3, IER5, IER5L, IFI27, IFI27L2, IFI44, IFI44L, IFI6, IFITM3, IFRD1, IFT27, IGFBP2, IGFBP4, IGFBP5, IGFBP7, IKZF2, ILF3, IMMP1L, IMP4, IMPDH2, ING4, INO80C, INPP4A, INSIG1, INTS11, INTS6, IRF2BPL, IRF6, ISCU, ISG15, ITGA3, ITGB3BP, ITGB6, ITM2B, ITPA, JOSD2, JUN, JUNB, JUND, JUP, KANK1, KDM6B, KHDC4, KIF5B, KIF9, KIZ, KLF10, KLF3, KLF4, KLF5, KLF6, KLHDC2, KLHL24, KNOP1, KPNA4, KPNB1, KRAS, KRCC1, KRT10, KRT13, KRT16, KRT17, KRT5, KRT7, KRT8, KRT80, KRTCAP2, KTN1, LAD1, LAMB3, LAMTOR1, LAMTOR2, LAMTOR5, LAPTM4A, LARP4, LASP1, LCN2, LDHA, LDHB, LDLR, LEAP2, LETMD1, LGALS1, LGALS3, LGALS3BP, LGALS9, LIMD2, LIPH, LLPH, LMAN1, LMAN2, LMNA, LMO4, LPP, LRATD1, LRATD2, LRP10, LRPAP1, LRPPRC, LRRC47, LRRC58, LRRFIP1, LSM1, LSM2, LSM4, LSM7, LSM8, LTBP3, LTBR, LUC7L, LUC7L3, LUZP1, LY6D, LY6E, LYPD3, LYPD6B, LYPLA1, LYPLA2, MACROH2A1, MAD2L2, MAFF, MAFK, MAGEF1, MAGOH, MALL, MAN1A1, MANF, MAOA, MAP1LC3A, MAP1LC3B, MAP2K3, MAP3K8, MAST4, MAT2A, MAT2B, MBNL1, MBOAT7, MCCC2, MCL1, MCM3, MCM7, MCRIP2, MDH1, MDH2, MDK, MDM2, MDM4, MEAF6, MED10, MED19, MEMO1, MESD, METAP2, METTL26, MGAT4A, MGST1, MGST2, MIB2, MICOS10, MICOS13, MIDN, MIF, MIIP, MITD1, MKNK2, MMEL1, MMP28, MMP7, MPHOSPH10, MPHOSPH6, MPHOSPH8, MPLKIP, MPST, MPZL2, MRPL11, MRPL12, MRPL13, MRPL14, MRPL16, MRPL18, MRPL2, MRPL20, MRPL21, MRPL24, MRPL28, MRPL33, MRPL36, MRPL37, MRPL4, MRPL41, MRPL47, MRPS10, MRPS18B, MRPS18C, MRPS2, MRPS21, MRPS23, MRPS25, MRPS26, MRPS34, MRPS35, MRPS5, MRPS7, MRS2, MRTO4, MSI2, MSMO1, MT-ATP6, MT-CO2, MT-CO3, MT-ND1, MT-ND5, MT-ND6, MT1F, MT1X, MT2A, MTCH1, MTF2, MTHFD2, MTHFD2L, MTMR4, MTX1, MX1, MXD1, MYC, MYCL, MYDGF, MYG1, MYH9, MZT2A, MZT2B, N4BP2L2, NAA50, NABP2, NACA, NADSYN1, NANS, NAP1L1, NARF, NARS1, NASP, NAT9, NBDY, NBEAL1, NBL1, NBN, NCBP2AS2, NCKAP1, NCOA7, NDRG1, NDUFA1, NDUFA2, NDUFA5, NDUFA6, NDUFA7, NDUFA8, NDUFAB1, NDUFAF8, NDUFB10, NDUFB11, NDUFB2, NDUFB4, NDUFB7, NDUFS2, NDUFS3, NDUFS5, NDUFS6, NDUFS8, NDUFV1, NDUFV3, NECAP2, NECTIN2, NECTIN4, NEDD9, NENF, NET1, NFATC2IP, NFE2L2, NFIA, NFKBIA, NHLRC3, NHP2, NICOL1, NIPAL1, NIPSNAP1, NIPSNAP3A, NIT2, NKAP, NKTR, NMD3, NME1, NME3, NME4, NMRAL1, NMRK1, NMT1, NOC2L, NOL7, NONO, NOP16, NOP53, NOP56, NOTCH2, NQO2, NR4A1, NR4A2, NRIP1, NSD1, NSG1, NSRP1, NSUN2, NT5C, NTMT1, NUBP2, NUCKS1, NUDC, NUDT14, NUDT16L1, NUDT2, NUDT3, NUDT4, NUDT8, NUFIP2, NUP85, NUPR1, NUTF2, OAZ1, ODC1, ODF2L, ORMDL1, OS9, OST4, OSTF1, OTUB1, OVOL1, OXLD1, OXR1, P4HB, PA2G4, PABPC1, PADI3, PAFAH1B3, PAK1, PAK2, PAPOLA, PARK7, PARP14, PAWR, PAXX, PBX1, PCBP2, PCMTD1, PCP4L1, PCYT2, PDAP1, PDCD10, PDCD5, PDCD6, PDHA1, PDIA4, PDLIM1, PDRG1, PDS5A, PDXDC1, PEF1, PERP, PES1, PET100, PFDN2, PFDN5, PFDN6, PFKL, PGAM1, PGD, PGLS, PHB1, PHB2, PHF14, PHF5A, PHGDH, PHLDA1, PHLDA2, PHLDA3, PHPT1, PIERCE1, PIM1, PIM3, PIN1, PIN4, PINK1, PIR, PKM, PKN2, PLAAT4, PLAU, PLAUR, PLCG2, PLD3, PLEKHF1, PLEKHJ1, PLIN2, PLK3, PLLP, PLOD1, PLP2, PLPP2, PLS1, PLS3, PLSCR1, PMAIP1, PMM1, PMPCA, PNRC1, PODXL2, POLD2, POLE3, POLR1D, POLR2E, POLR2F, POLR2G, POLR2H, POLR2I, POLR2J3, POLR2L, POMP, PPA1, PPA2, PPDPF, PPHLN1, PPIA, PPIB, PPIE, PPM1G, PPP1CA, PPP1CB, PPP1R15A, PPP1R15B, PPP3CA, PPP4C, PPP6C, PPT1, PRDM2, PRDX4, PRDX5, PREPL, PRKACB, PRKAG1, PRKAR1A, PRKCA, PRKCSH, PRKDC, PRP4K, PRPF40A, PRR13, PRRC2C, PRSS22, PRXL2A, PSCA, PSENEN, PSMA7, PSMB1, PSMB2, PSMB3, PSMB4, PSMB7, PSMB8, PSMB9, PSMC3, PSMC5, PSMD2, PSMD3, PSME3IP1, PTBP3, PTGES, PTGES2, PTGES3, PTGR1, PTMA, PTP4A1, PTP4A2, PTPN18, PTPRS, PTRH2, PTS, PUS7L, PUSL1, PYCR1, PYM1, PYURF, QSOX1, QTRT1, R3HDM2, RAB11FIP1, RAB14, RAB21, RAB2A, RAB34, RAB38, RAB3GAP1, RAB3IP, RAB5IF, RAB6A, RABAC1, RABGAP1L, RAD23A, RAD23B, RAI14, RALBP1, RALGAPA2, RALY, RAN, RANBP1, RAP1GAP, RAP2B, RBBP4, RBFOX2, RBM17, RBM3, RBM39, RBM42, RBM47, RCC2, RCN1, RDX, RER1, RERE, REXO4, RFC1, RFNG, RGS10, RHEB, RHOB, RHOBTB3, RHOC, RHOQ, RHOV, RICTOR, RIN2, RIT1, RMI2, RNASET2, RND3, RNF128, RNF139, RNF181, RNF213, RNF39, RNMT, RNPS1, ROMO1, RPA2, RPA3, RPAP3, RPIA, RPL10A, RPL11, RPL12, RPL13, RPL13A, RPL17, RPL18, RPL21, RPL22, RPL23, RPL23A, RPL26, RPL27, RPL27A, RPL28, RPL3, RPL32, RPL34, RPL35, RPL35A, RPL36, RPL36A, RPL36AL, RPL37, RPL38, RPL39L, RPL4, RPL41, RPL6, RPL7, RPL8, RPL9, RPLP0, RPLP1, RPLP2, RPN1, RPN2, RPP38, RPS11, RPS12, RPS13, RPS15, RPS15A, RPS16, RPS18, RPS19, RPS19BP1, RPS20, RPS21, RPS24, RPS25, RPS26, RPS27L, RPS29, RPS3A, RPS4Y1, RPS5, RPS6, RPS9, RRBP1, RSBN1L, RSF1, RSRC2, RSRP1, RTF1, RTL8A, RTN3, RTRAF, RUVBL1, RWDD1, RXYLT1, S100A10, S100A13, S100A14, S100A16, S100A2, S100A4, S100A6, S100A9, S100P, SAP18, SARAF, SAT1, SATB1, SBDS, SC5D, SCAF11, SCAMP1, SCAMP3, SCCPDH, SCD, SCNN1B, SCPEP1, SDC1, SDC4, SDCBP, SDCBP2, SDF4, SDHA, SDHAF1, SDHB, SEC22B, SEC61B, SEC61G, SEC62, SELENOH, SELENOK, SELENOP, SELENOS, SELENOW, SEMA5A, SERBP1, SERF2, SERINC2, SERPINB5, SERPINB6, SERPINH1, SERTAD1, SERTAD3, SF3B1, SF3B2, SFN, SFT2D1, SFXN1, SH3BGRL, SH3BGRL3, SH3YL1, SHMT2, SINHCAF, SIRT7, SKAP2, SKIL, SLC14A1, SLC20A1, SLC25A1, SLC25A24, SLC25A5, SLC26A2, SLC29A1, SLC2A1, SLC35B2, SLC35E2B, SLC35E3, SLC38A1, SLC38A10, SLC38A2, SLC39A4, SLC39A7, SLC4A7, SLC75A1, SLPI, SLTM, SMAD5, SMAGP, SMARCA4, SMARCC2, SMARCD1, SMARCE1, SMC1A, SMCO4, SMDT1, SMIM19, SMIM26, SMIM5, SMS, SMYD3, SNAI2, SNCG, SNRNP200, SNRNP25, SNRNP27, SNRNP40, SNRPA, SNRPB, SNRPB2, SNRPC, SNRPD1, SNRPD3, SNRPE, SNRPF, SNRPG, SNX3, SNX31, SNX4, SNX5, SOCS2, SOCS3, SOD1, SOD2, SORL1, SOWAHC, SOX4, SP1, SPATS2L, SPCS2, SPIN1, SPINK1, SPINT1, SPINT2, SPOCD1, SPOPL, SPSB3, SPTSSA, SPTSSB, SQLE, SQSTM1, SREK1, SREK1IP1, SRGAP2C, SRI, SRM, SRP9, SRRM1, SRRM2, SRSF1, SRSF10, SRSF11, SRSF4, SRSF5, SRSF6, SSB, SSR2, SSR4, SSRP1, STAG2, STAMBP, STARD10, STAT1, STAT6, STEAP1, STEAP2, STIM2, STMN1, STMP1, STN1, STT3B, SUB1, SUCLG1, SUMO1, SUMO2, SUMO3, SUPT4H1, SURF6, SVIP, SWI5, SYF2, SYNC, SYNGR2, SYT8, SYTL1, TACSTD2, TAF11, TAF1D, TAF7, TAGLN2, TALDO1, TANC2, TAOK1, TAPBP, TARDBP, TATDN1, TAX1BP1, TAX1BP3, TBC1D1, TBCA, TBCD, TBL1XR1, TBX2, TCEA1, TCEAL9, TCERG1, TCIM, TCP1, TENT5A, TESC, TGIF1, TGOLN2, THEM6, THOC2, TIA1, TIAM1, TIMCC, TIMM10, TIMM13, TIMM17B, TIMM44, TIMP1, TIMP3, TIPARP, TK1, TKT, TM2D1, TM4SF1, TMBIM1, TMBIM4, TMBIM6, TMED10, TMED2, TMED9, TMEM106C, TMEM109, TMEM123, TMEM14A, TMEM154, TMEM165, TMEM167A, TMEM183A, TMEM205, TMEM208, TMEM219, TMEM223, TMEM256, TMEM258, TMEM259, TMEM267, TMEM38B, TMEM40, TMEM47, TMEM64, TMEM69, TMEM9, TMEM97, TMEM9B, TMPO, TMPRSS2, TMPRSS4, TMSB10, TMSB4X, TMUB2, TMX2, TNFRSF12A, TNFSF10, TOB1, TOB2, TOMM22, TOMM5, TOP1, TOP2B, TP53I13, TPM3, TPR, TPT1, TRA2A, TRAF4, TRAK1, TRAM1, TRAP1, TRAPPC2L, TRAPPC6A, TRIB1, TRIM31, TRIM44, TRIM47, TRIM56, TRIP6, TRIR, TRPM4, TSC22D1, TSC22D2, TSEN54, TSPAN1, TSPAN13, TSPAN31, TSPAN6, TSPAN8, TSPO, TSPYL1, TTC14, TTC9C, TUBA1B, TUBA1C, TUBA4A, TUBB, TUFM, TUG1, TUT4, TWSG1, TXN, TXN2, TXNDC12, TXNDC17, TXNL1, TYMP, U2AF1, UBA52, UBAC1, UBALD2, UBB, UBC, UBE2C, UBE2D3, UBE2E1, UBE2E2, UBE2G2, UBE2J2, UBE2K, UBE2L6, UBE2W, UBL3, UBL5, UBXN4, UCHL3, UHMK1, UNC93B1, UNG, UPF2, UPF3B, UPK1B, UPK3A, UPK3B, UPP1, UQCC3, UQCR10, UQCR11, UQCRB, UQCRH, UQCRQ, URI1, URM1, USP14, USP31, USP46, UXS1, VAMP3, VARS1, VASP, VDAC1, VEGFA, VGLL1, VMP1, VPS25, VPS35, VPS37B, VSIG2, VTI1B, WDR1, WDR24, WDR3, WDR45B, WDR72, WEE1, WRAP73, WSB1, WTAP, XAB2, XPO1, XPR1, YAF2, YAP1, YBX3, YDJC, YIF1A, YIPF3, YIPF4, YWHAE, YWHAH, YWHAQ, ZBED11, ZBTB20, ZC3H12A, ZC3H15, ZC3H8, ZCRB1, ZDHHC12, ZDHHC24, ZFAND2A, ZFAND5, ZFAND6, ZFC3H1, ZFP14, ZFP36, ZFP36L1, ZFP36L2, ZG16B, ZKSCAN1, ZMAT5, ZMPSTE24, ZNF322, ZNF326, ZNF552, ZNF562, ZNF593, ZNF626, ZNF706, ZRANB2
Column: 12935_2024_3465_MOESM5_ESM.xlsx-Sheet1-epithelial_cells_genes

Genes (1662): A2M, ABHD11, ABHD12, ABI1, ABRACL, ACAA2, ACAT1, ACOX1, ACSL3, ACSL5, ACTA2, ACTB, ACTN1, ACTR10, ACYP2, ADAM10, ADAM17, ADD3, ADGRF1, ADH5, ADIRF, ADM, ADNP, ADSS2, AGR2, AGTRAP, AHNAK, AHSA1, AIG1, AKAP9, AKR1B1, AKR1B10, AKR1C1, AKR1C2, AKR1C3, AKR7A2, ALAS1, ALDH1A3, ALDH1L1, ALDOA, ALKBH5, ALOX5, AMD1, AMIGO2, ANAPC13, ANAPC16, ANGPTL4, ANKLE2, ANKRD10, ANKRD37, ANP32B, ANTXR1, ANTXR2, ANXA1, ANXA2, ANXA4, ANXA5, ANXA6, ANXA7, AOPEP, AP1M2, AP2M1, AP2S1, AP3S1, APCDD1, APMAP, APOBEC3C, APOC1, APOL1, APOL2, APP, APRT, AQP3, AREG, ARF1, ARF4, ARF6, ARFRP1, ARHGDIA, ARHGDIB, ARID5B, ARIH1, ARL1, ARL14, ARL16, ARL2, ARL3, ARL5B, ARL6IP1, ARL6IP5, ARL6IP6, ARLN, ARPC1A, ARPC2, ARPC3, ARPP19, ASAH1, ASF1A, ASS1, ATF1, ATF4, ATF7IP2, ATOX1, ATP1A4, ATP1B1, ATP2A2, ATP5F1A, ATP5F1B, ATP5F1E, ATP5IF1, ATP5MC2, ATP5MC3, ATP5ME, ATP5MF, ATP5MJ, ATP6AP2, ATP6V0B, ATP6V0E1, ATP6V1E1, ATP6V1G1, ATP8B1, ATRAID, AVPI1, AXL, AZI2, B2M, B3GAT3, B4GALT1, B4GALT4, BABAM1, BAD, BAG1, BAG2, BAG3, BAIAP2, BAMBI, BASP1, BATF, BAX, BAZ1A, BCAM, BCAP31, BCAS1, BCL10, BDH2, BEX2, BEX3, BHLHE41, BICDL2, BID, BLCAP, BMP1, BMP2, BNIP3, BNIP3L, BORCS7, BRI3, BRK1, BROX, BSG, BTBD16, BTF3, BTF3L4, BTG1, BTG2, C11orf58, C11orf96, C12orf57, C12orf75, C14orf119, C19orf33, C1R, C1S, C1orf122, C1orf35, C1orf56, C5orf15, C5orf24, C6orf62, C9orf78, CA12, CALD1, CALM1, CALM2, CALR, CALU, CAMK2N1, CAP1, CAPG, CAPN1, CAPN2, CAPNS2, CAPS, CAPZA1, CAPZB, CARD19, CARHSP1, CASP4, CAST, CAV1, CAV2, CAVIN1, CAVIN2, CAVIN3, CBX1, CBX6, CCDC107, CCDC124, CCDC167, CCDC186, CCDC57, CCDC80, CCDC85B, CCL2, CCM2, CCN1, CCN2, CCND1, CCNG1, CCNI, CCS, CCT2, CD151, CD24, CD2AP, CD302, CD46, CD55, CD59, CD63, CD74, CD81, CD82, CD9, CD99, CDC42, CDC42EP1, CDC42EP4, CDC42EP5, CDC42SE1, CDC42SE2, CDC50A, CDC50B, CDH1, CDK2AP2, CDK4, CDKN2A, CEBPB, CEBPD, CEP15, CERCAM, CFAP68, CFD, CFH, CFL1, CHCHD10, CHCHD5, CHCHD7, CHD9, CHIC2, CHID1, CHMP4B, CHP1, CIAO2A, CIB1, CIRBP, CISD1, CISD3, CITED2, CITED4, CKAP4, CKB, CKLF, CKS1B, CKS2, CLCN3, CLDN1, CLDN4, CLDN7, CLEC11A, CLEC2B, CLIC1, CLIC4, CLINT1, CLMB, CLN5, CLNS1A, CLTA, CLTC, CLU, CMC1, CMTM3, CMTM6, CMTM7, CNBP, CNDP2, CNIH1, CNN2, CNN3, CNP, CNPY4, COA6, COBLL1, COL16A1, COL1A1, COL27A1, COL5A2, COL6A1, COL6A3, COMMD5, COMMD6, COMTD1, COPB2, COPE, COPS2, COPS4, COPS6, COPS8, COPZ1, COTL1, COX11, COX14, COX20, COX4I1, COX5A, COX5B, COX6A1, COX6B1, COX6C, COX7A2, COX7B, COX7C, COX8A, COXFA4, CPQ, CRABP2, CRACR2B, CRB3, CREB3, CRELD1, CRISPLD2, CRK, CROT, CRTAP, CRYAB, CSNK1A1, CSRP1, CSTA, CSTB, CTDNEP1, CTHRC1, CTNNB1, CTNND1, CTSA, CTSB, CTSC, CTSD, CTSE, CTSF, CTSH, CTSK, CTSL, CTSZ, CUEDC2, CXADR, CXCL14, CXCL17, CXCL8, CYB5A, CYB5R1, CYB5R3, CYCS, CYGB, CYP3A5, CYP4B1, CYRIB, CYSTM1, CZIB, DAAM1, DAD1, DBI, DCBLD1, DCTD, DCTN2, DCTN3, DCTPP1, DCXR, DDAH2, DDR1, DDR2, DDT, DDX1, DDX24, DDX46, DDX52, DEGS1, DENND2B, DENND2D, DEPP1, DERL1, DERL2, DESI2, DGKH, DHRS2, DHRS3, DHRS7, DMKN, DNAJA1, DNAJB1, DNAJB11, DNAJB4, DNAJC1, DNAJC15, DNAJC3, DNAJC8, DNASE2, DPM2, DPP7, DPY30, DRAM1, DSG2, DSP, DUSP1, DUSP2, DUSP23, DUSP4, DUSP6, DYNLRB1, DYNLT1, DYNLT3, EBP, EBPL, ECM1, EDF1, EEF1D, EEF2, EFCAB14, EFEMP2, EFHC1, EFHD2, EFNA1, EFNB1, EGLN3, EGR1, EHD2, EHD4, EHF, EID1, EIF1AX, EIF1AY, EIF1B, EIF2S2, EIF2S3, EIF3G, EIF3J, EIF4A1, EIF4A2, EIF4H, EIF5, EIF5A, EIF5B, EIF6, ELF1, ELF3, ELOF1, EMC10, EMC4, EMC7, EMILIN1, EMP2, EMP3, ENAH, ENC1, ENG, ENSA, ENY2, EPB41L2, EPCAM, EPHA2, EPS8, EPS8L2, ERBB2, ERBB3, ERCC1, ERGIC1, ERI3, ERLEC1, ERO1A, ERP27, ERP44, ERRFI1, ERV3-1, ESD, ETF1, ETFA, ETS2, EVA1B, EZR, F11R, F3, FAABTP, FABP4, FABP5, FABP6, FAM114A1, FAM120A, FAM133B, FAM162A, FAM174B, FAM174C, FAM177A1, FAM204A, FAM32A, FAM3B, FAM50A, FARP1, FAU, FBLIM1, FBLN1, FBLN5, FBP1, FBXO32, FBXW5, FCGRT, FDFT1, FDPS, FDX1, FERMT1, FERMT2, FEZ2, FGFR1, FGFR3, FHL2, FILIP1L, FKBP11, FKBP1A, FKBP4, FKBP7, FKBP8, FKBP9, FLNA, FLYWCH2, FN1, FNBP1L, FNTA, FOS, FOSL1, FOSL2, FOXA1, FRY, FSTL1, FUCA1, FUNDC2, FXYD3, GABARAPL1, GABARAPL2, GADD45A, GADD45B, GADD45GIP1, GALE, GALNT1, GALNT3, GAPDH, GAS6, GATA2, GATA3, GCHFR, GCLC, GCSH, GDF15, GET1, GET3, GGCT, GID8, GINM1, GIPC1, GJA1, GLG1, GLIPR1, GLMP, GLO1, GLRX3, GLTP, GLUD1, GLUL, GMNN, GNA15, GNAI1, GNAI2, GNAI3, GNG5, GNL3, GOLGA2, GOLGA7, GOLT1B, GOT2, GPAA1, GPNMB, GPR15LG, GPR160, GPRC5A, GPRC5C, GPX1, GPX2, GPX8, GRHPR, GSDMD, GSN, GSPT1, GSTK1, GSTM3, GSTM4, GSTO1, GSTO2, GSTP1, GTF2A2, GTF2H5, GTF2I, GUK1, GYPC, H1-0, H1-10, H1-2, H2AJ, HAPSTR1, HARS1, HBEGF, HCFC1R1, HDLBP, HEBP1, HEBP2, HEG1, HERPUD1, HES1, HES4, HEXA, HEXB, HEXIM1, HIGD1A, HIGD2A, HINT1, HLA-A, HLA-B, HLA-C, HLA-DMA, HLA-DPA1, HLA-DPB1, HLA-DRA, HLA-DRB1, HLA-DRB5, HLA-E, HM13, HMGA1, HMGB2, HMGB3, HMGCS1, HMGN1, HMOX2, HNMT, HNRNPAB, HNRNPC, HNRNPDL, HNRNPF, HNRNPH1, HNRNPK, HOOK2, HOXB7, HPGD, HRAS, HS3ST1, HSD17B11, HSD17B2, HSP90AA1, HSP90B1, HSPA1A, HSPA1B, HSPA5, HSPA6, HSPA8, HSPE1, HSPH1, HTATIP2, HTRA1, HYI, ICA1, ICAM1, ID1, ID2, ID3, IDH1, IDH2, IDH3G, IDI1, IER2, IFI27, IFI27L2, IFITM1, IFITM2, IFITM3, IFNGR2, IFT22, IFT25, IGFBP2, IGFBP4, IGFBP5, IGFBP6, IGFBP7, IL1RN, IL20RA, IL32, IL6ST, ILK, IMP4, INAVA, INO80C, INSIG1, INSR, IRF1, IRF2BP2, IRF2BPL, IRF6, ISCU, ISG15, ISOC1, ITGA1, ITGA3, ITGA6, ITGB1, ITGB1BP1, ITGB4, ITGB6, ITM2C, ITSN2, IVNS1ABP, JAK1, JPT1, JUN, JUNB, JUP, KCNJ15, KCNN4, KDELR1, KDELR2, KDELR3, KIF5B, KLF3, KLF5, KLF6, KLF9, KMT2E, KRT10, KRT13, KRT17, KRT18, KRT19, KRT7, KRT8, KRTCAP3, KTN1, KXD1, KYNU, LAD1, LAMB1, LAMB3, LAMP1, LAMP2, LAMTOR1, LAPTM4A, LARP7, LBH, LCN2, LDAF1, LDHA, LDHB, LEAP2, LEPROT, LEPROTL1, LGALS1, LGALS3BP, LIMA1, LIMCH1, LIMD2, LIMS1, LIPH, LITAF, LMAN1, LMCD1, LMF2, LMNA, LMO4, LONP2, LOXL1, LPP, LRATD1, LRP1, LRP10, LRPAP1, LRRFIP1, LSM4, LSM5, LSM7, LSP1, LSR, LTA4H, LTBP2, LTBP4, LXN, LY6D, LY6E, LY6K, LY96, LYPD3, LYPD6B, LYPLA1, LYPLA2, MACF1, MAD2L2, MAF1, MAFB, MAFF, MAGED1, MAGED2, MAGOHB, MAL2, MAN1B1, MAOA, MAP1LC3A, MAP3K8, MAPK13, MARCKS, MAST4, MBOAT7, MCCC2, MCL1, MCRIP1, MCRIP2, MCTP2, MDFI, MDH1, MDK, MDM2, MDM4, MECOM, MESD, MEST, METTL5, MFAP2, MFF, MFGE8, MGLL, MGP, MGST1, MGST2, MGST3, MICU2, MIDN, MIEN1, MIF, MKKS, MKNK2, MMD, MMP14, MMP2, MMP23B, MOB1A, MORF4L1, MORF4L2, MPC2, MPDU1, MPG, MPHOSPH8, MPLKIP, MPZL1, MPZL2, MRC2, MRFAP1, MRPL12, MRPL14, MRPL41, MRPL52, MRPS26, MRPS33, MRPS34, MRPS7, MSI2, MSMO1, MSN, MSRB3, MT-ATP6, MT-CO1, MT-CO2, MT-CO3, MT-CYB, MT-ND1, MT-ND2, MT-ND3, MT-ND4, MT-ND4L, MT-ND5, MT-ND6, MT1E, MT1M, MT1X, MT2A, MTCH1, MTX2, MUC1, MVP, MX1, MXD1, MXRA5, MYADM, MYCL, MYDGF, MYH9, MYL12A, MYL6, MYL6B, MYL9, MYLK, MYO10, MZT2A, MZT2B, NAA38, NACA, NADSYN1, NAMPT, NAP1L1, NAXE, NBDY, NBEAL1, NBL1, NCK1, NCOR1, NDFIP1, NDFIP2, NDRG1, NDUFA1, NDUFA3, NDUFA7, NDUFAF3, NDUFAF8, NDUFB1, NDUFB2, NDUFB3, NDUFB6, NDUFB7, NDUFC1, NDUFC2, NDUFS4, NDUFS6, NDUFV2, NDUFV3, NECTIN2, NECTIN4, NEDD4L, NEK6, NELFE, NET1, NFATC3, NFIC, NFKBIA, NFKBIZ, NHERF2, NHP2, NICOL1, NMB, NME3, NME4, NNMT, NOSIP, NPC2, NPM1, NPTN, NQO1, NR3C1, NR4A2, NRBP1, NREP, NRP2, NSG1, NSUN6, NT5C3B, NUCB1, NUCB2, NUCLEOLIN, NUDT14, NUDT16L1, NUDT4, NUFIP2, NUPR1, OAS1, OAT, OCEL1, OCIAD2, ODC1, OFD1, OLFML3, OPTN, ORMDL2, OS9, OSBPL8, OSTC, OTULINL, OVOL1, OXA1L, P3H1, P3H4, P4HA2, P4HB, PABPC1, PABPC4, PADI3, PAFAH1B3, PAG1, PALLD, PAM, PARVA, PAWR, PCBD1, PCBP1, PCBP2, PCMT1, PCOLCE, PCP4L1, PDHB, PDIA3, PDIA6, PDLIM2, PDLIM4, PDLIM5, PDLIM7, PDPN, PEBP1, PEF1, PELO, PEPD, PERP, PET100, PEX13, PFDN1, PFN1, PGD, PHACTR2, PHF11, PHF14, PHLDA1, PHLDA2, PHLDA3, PHPT1, PIGF, PIGT, PIM1, PIM3, PIN4, PIR, PITHD1, PKIG, PKP3, PLA2G2F, PLAAT4, PLAT, PLAU, PLAUR, PLCG2, PLCXD2, PLD3, PLEC, PLIN3, PLOD1, PLPP1, PLPP2, PLTP, PMAIP1, PMEPA1, PMP22, PMVK, PNISR, PNPLA2, PNRC1, POLR1D, POLR1H, POLR2E, POLR2F, POLR2G, POLR2I, POLR3GL, PPA1, PPARG, PPDPF, PPHLN1, PPIA, PPIB, PPIC, PPP1CB, PPP1R14A, PPP1R14B, PPP1R15A, PPP2R1A, PPP3CA, PPP4R2, PPT1, PRAF2, PRCP, PRDM1, PRDX4, PRDX5, PRDX6, PRELID3B, PRKAR1A, PRKRA, PRNP, PRP4K, PRPF31, PRR13, PRRC2C, PRRG4, PRSS22, PRSS23, PRXL2A, PSAP, PSCA, PSMB1, PSMB3, PSMB5, PSMB6, PSMB7, PSMB8, PSMB9, PSMC3, PSMD1, PSMD12, PSMD8, PSME1, PSMF1, PTBP3, PTEN, PTGR1, PTK7, PTMA, PTMS, PTOV1, PTP4A2, PTPA, PTPN2, PTPRF, PTPRS, PTRHD1, PTS, PTTG1IP, PWP1, PYCARD, PYCR1, QPCT, QPRT, QSOX1, RAB10, RAB11A, RAB11B, RAB11FIP1, RAB1A, RAB21, RAB25, RAB31, RAB34, RAB38, RAB40B, RAB4A, RAB5IF, RABAC1, RAD23B, RALA, RALBP1, RANBP1, RAP2B, RARRES1, RARRES2, RARS1, RASSF7, RBM3, RBM39, RBM47, RBM8A, RBMS1, RBP1, RBPJ, RBPMS, RCN1, RCN2, RDX, REEP4, REL, RERE, REXO2, RFXANK, RGCC, RGS10, RGS12, RGS16, RGS2, RHBDD2, RHEB, RHOA, RHOB, RHOBTB3, RHOC, RHOV, RIN2, RNASEH2C, RNASET2, RNF128, RNF145, RNF187, RNF19A, RNF213, RNF39, RNH1, ROMO1, RPA3, RPL11, RPL17, RPL21, RPL22, RPL23A, RPL30, RPL31, RPL32, RPL34, RPL35A, RPL36, RPL36A, RPL37, RPL37A, RPL38, RPL39, RPL41, RPL7, RPL7L1, RPL8, RPLP0, RPN2, RPS10, RPS14, RPS15, RPS15A, RPS18, RPS19, RPS2, RPS21, RPS27, RPS27A, RPS27L, RPS28, RPS29, RPS3A, RPS4X, RPS5, RPS6, RPS7, RPS8, RPS9, RPSA, RRAGA, RRAS, RRBP1, RSL1D1, RSU1, RTF1, RTF2, RTL8C, RTN4, RTRAF, RWDD1, S100A11, S100A13, S100A14, S100A16, S100A2, S100A4, S100A6, S100A9, S100P, SAP18, SAR1A, SAT1, SAT2, SBDS, SC5D, SCARB2, SCCPDH, SCD, SCNM1, SDC1, SDC2, SDC4, SDCBP, SDCBP2, SDF2, SDF2L1, SDF4, SDHAF3, SDHB, SDHD, SEC11A, SEC13, SEC23A, SEC61A1, SEC61B, SEC62, SELENOH, SELENOM, SELENOP, SELENOS, SERINC1, SERINC2, SERINC5, SERPINB5, SERPINB6, SERPINF1, SERPING1, SERPINH1, SERTAD3, SET, SF3B5, SFN, SFPQ, SGCB, SH3BGRL, SH3YL1, SHFL, SHISA5, SIAH2, SIGIRR, SINHCAF, SIRT7, SLC14A1, SLC16A3, SLC20A1, SLC25A33, SLC25A39, SLC25A4, SLC25A5, SLC25A6, SLC2A1, SLC2A3, SLC35B2, SLC38A1, SLC39A1, SLC39A13, SLC39A7, SLC44A3, SLC6A6, SLPI, SLTM, SMAP1, SMARCC1, SMDT1, SMIM14, SMIM22, SMIM3, SMIM30, SMIM5, SMPD1, SNAI2, SNCG, SND1, SNRPB, SNRPD1, SNRPE, SNRPF, SNRPG, SNRPN, SNX17, SNX31, SOCS3, SOD2, SOD3, SORBS3, SORL1, SOWAHC, SOX4, SPAG7, SPATS2L, SPINK1, SPINT1, SPINT2, SPOCD1, SPON2, SPOP, SPRY1, SPSB1, SPTBN1, SPTSSB, SQLE, SQOR, SRA1, SRI, SRPK1, SRPX2, SRRM1, SRSF2, SRSF5, SRSF6, SRSF9, SSH3, SSPN, SSR2, SSR3, SSR4, SSU72, ST14, ST3GAL5, STAP2, STARD10, STARD3NL, STAT3, STAU1, STK24, STN1, STOM, STRAP, STT3B, STX5, STX7, STX8, STXBP2, SUB1, SUCLG2, SUGT1, SUMF1, SURF4, SVIP, SWI5, SYNGR1, SYNGR2, SYPL1, SYT8, SYTL1, TACC1, TACSTD2, TAGLN, TALDO1, TANK, TAX1BP1, TAX1BP3, TBL1XR1, TCEAL4, TCEAL8, TCEAL9, TCF4, TCIM, TERF1, TERF2IP, TES, TESC, TFG, TFPI, TGFB1I1, TGFBI, TGM2, THBS1, THEM6, TIMM17A, TIMP1, TIMP2, TIMP3, TINAGL1, TIPARP, TKT, TLE4, TLN1, TM2D2, TMA7, TMBIM1, TMBIM6, TMC4, TMED1, TMED10, TMED5, TMED7, TMED9, TMEM109, TMEM126A, TMEM126B, TMEM134, TMEM141, TMEM14A, TMEM14C, TMEM154, TMEM167A, TMEM176A, TMEM176B, TMEM179B, TMEM18, TMEM205, TMEM248, TMEM40, TMEM43, TMEM45A, TMEM50B, TMEM54, TMEM59, TMEM97, TMPRSS4, TMSB10, TMSB4X, TMT1A, TNFAIP2, TNFAIP3, TNFRSF12A, TNFRSF1A, TNFRSF21, TNFSF10, TOB1, TOB2, TOMM20, TOMM22, TOP2B, TOR1AIP2, TP53I13, TPD52, TPD52L2, TPGS1, TPM1, TPM2, TPM3, TPM4, TPP1, TPRKB, TPST1, TRA2A, TRA2B, TRAF4, TRAK1, TRAM1, TRAPPC4, TRAPPC6A, TRIB1, TRIM29, TRIM31, TSC22D1, TSC22D2, TSC22D3, TSFM, TSG101, TSHZ2, TSPAN1, TSPAN13, TSPAN14, TSPAN3, TSPAN4, TSPAN6, TSPAN8, TSPAN9, TSPO, TSPYL1, TSTD1, TTC3, TUBA1A, TUBA1B, TUBA4A, TUBB, TUBB6, TWF1, TWF2, TWSG1, TXN, TXNDC15, TXNDC17, TXNIP, TXNL1, TYMP, UBALD2, UBB, UBC, UBE2K, UBE2L6, UBL3, UBL5, UBXN4, UCP2, UFC1, UGP2, UHMK1, UNC119, UNC5B, UPK1A, UPK1B, UPK2, UPK3A, UPK3B, UPP1, UQCR10, UQCR11, UQCRFS1, UQCRH, UQCRQ, URM1, UROD, UROS, VAMP2, VAMP5, VAMP8, VASP, VCL, VCP, VEGFA, VGLL1, VGLL4, VIM, VKORC1, VPS28, VPS29, VPS35, VPS37B, VSIG2, WARS1, WDR1, WDR13, WDR43, WDR72, WEE1, WFDC2, WIPF2, WIPI1, WLS, WNT5A, WTAP, YDJC, YEATS4, YIF1A, YIF1B, YIPF3, YIPF4, YIPF5, YPEL3, YWHAB, YWHAE, YWHAG, YWHAH, YWHAQ, YWHAZ, ZBTB20, ZC3H12A, ZC3H15, ZDHHC20, ZEB1, ZFAND6, ZFHX3, ZFP36, ZFP36L1, ZFTRAF1, ZFYVE21, ZG16B, ZNF207, ZNF22, ZNF385A, ZNF428, ZNF503, ZNF593, ZNF626, ZYX
Column: 12935_2024_3465_MOESM5_ESM.xlsx-Sheet1-iCFA_genes

Paper: PMC11344935 (part 2 of 4)
